Paper: PMC13632024
Gene lists read by software from the paper's tables and supplementary files (Rummagene). Names were converted to human gene symbols, whatever the organism studied; row order is not kept.

Column: v1.xml-Table_1-Cohort
Genes (13): PTPRD, CCNE1, C1orf198, GMDS, COL22A1, NRG3, LTO1, FN1, KMT2B, AUTS2, HS3ST3A1, CTNND2, CNTNAP2

Column: mmc3.docx-0-Gene
Genes (19): HOXA9, KITLG, PROM1, FSTL1, AXL, PITX2, TFF3, CTHRC1, LOX, LAMB3, TFF1, AFP, SMAD9, IGFBP3, ITGA1, SH2D2A, ROS1, BMP4, WFDC2
